Paper: PMC8471650
Gene lists read by software from the paper's tables and supplementary files (Rummagene). Names were converted to human gene symbols, whatever the organism studied; row order is not kept.

Column: pharmaceuticals-14-00905.nxml--Gene
Caption: in dermatitis herpetiformis; finally, treatment with biologic therapies in moderate-to-severe psoriasis and hidradenitis suppurativa (**Table 1**)  Gene polymorphisms involved in response or toxicity to dermatological treatment by PharmGKBDYPDrs55886062rs67376798rs75017182G6PDG6PD A+rs1050829HLA-BTNFrs1799724TNFAIP3IL1- βIl-6IL12-βIL23RTLR2rs11938228TLR5TLR9BCL2
Genes (10): HLA-B, G6PD, TLR9, TNFAIP3, DPYD, BCL2, TLR2, IL23R, TNF, TLR5
